Gene lists read by software from the paper's tables and supplementary files (Rummagene). Names were converted to human gene symbols, whatever the organism studied; row order is not kept.

Genes (11): CCR5, CTNNA3, GCLC, GCLM, GSTM1, HLA-DPB1, HLA-DQA1, HLA-DQB1, HLA-DRB1, IL1A, NAT1
Column: JA2011-346719.nxml--Gene
Caption: CBD may require an independent inflammatory response controlled by genes unrelated to beryllium recognition. **Table 1**  Examples of genetic associations for DA and CBDHLA-DQB1HLA-DQA1HLA-DRB1-DPB1GSTM1NAT1IL4RA, IL-13 R, CD14CTNNA3HLA-DPB1HLA-DRB1CCR5TGFβ1GCLCGCLMIL-1A

Paper: PMC3124895
